Paper: PMC12371647
Gene lists read by software from the paper's tables and supplementary files (Rummagene). Names were converted to human gene symbols, whatever the organism studied; row order is not kept.

Column: EPI-66-3064-s003.xlsx-Table_1_-_All_markers-gene
Genes (897): AACS ABCB9 ABCC4 ABHD2 ABLIM1 ABLIM2 ABR ACAP3 ACOT11 ACOT7 ACSL6 ACTG1 ACTN1 ADAM23 ADCY1 ADCY2 ADCY8 ADCY9 ADD2 ADGRA3 ADGRL1 ADGRL2 ADGRL3 ADGRV1 AFF3 AGAP3 AGBL4 AIF1L AKAP13 AKAP8 AKAP8L ALDH2 AMPH ANKDD1A ANKRD13D ANKRD27 ANKRD30BL ANKRD40 ANKRD6 ANO3 ANO5 ANTXR1 AP1B1 APBB1IP APOE AQP4 ARHGAP15 ARHGAP24 ARHGAP26 ARHGAP44 ARHGEF3 ARHGEF4 ARL10 ARMC9 ARPP19 ARPP21 ASIC2 ASTN1 ATCAY ATF4 ATF7IP2 ATN1 ATP13A4 ATP1A2 ATP2B1 ATP2B2 ATP5F1B ATP8A2 ATP8B4 ATRNL1 B4GALNT4 BASP1 BCL11A BDH1 BICDL1 BMPER BMPR1B BMPR2 BRINP1 BRINP2 BRINP3 BRSK2 BSN BTBD2 C19orf12 C1orf21 C3 C8orf34 CA10 CABP1 CACHD1 CACNA1A CACNA1B CACNA1C CACNA1D CACNA1E CACNA2D3 CACNB2 CACNB4 CACNG3 CACNG7 CADM2 CADPS CADPS2 CALM1 CALM3 CAMK1D CAMK2A CAMK2B CAMK2G CAMK4 CAMKK2 CAP2 CARMIL1 CASTOR2 CATSPER2 CBLN2 CBX6 CCBE1 CCDC3 CCDC57 CCDC85A CCK CCND3 CCSER1 CD74 CD83 CDC25B CDH10 CDH12 CDH13 CDH18 CDH4 CDH9 CDHR3 CDK14 CDK5RAP3 CDR2 CELF1 CELF2 CELF4 CELF5 CEP112 CERS4 CERS6 CFAP36 CHD5 CHL1 CHN1 CHPT1 CHRM3 CHST11 CHSY3 CIAO1 CIC CIT CKB CLCN7 CLIP1 CLSTN1 CLSTN2 CLU CMIP CNTN1 CNTN3 CNTN4 CNTN5 CNTN6 CNTNAP2 CNTNAP3B CNTNAP5 COL11A1 COL24A1 COL26A1 COL5A2 COL5A3 CPE CPNE4 CPNE8 CRACD CRACDL CREG2 CRK CROCC CRTC1 CSGALNACT1 CSMD1 CSMD3 CST3 CTBP1 CTDSPL CTNNA2 CTSB CUX2 CYFIP1 CYFIP2 CYP46A1 CYRIA CYTH3 DAAM1 DAB1 DACH1 DAGLB DAPK1 DCAKD DCLK1 DCLK2 DDAH1 DEAF1 DENND2B DGKB DGKG DGKH DGKZ DKK3 DLGAP1 DLGAP2 DLGAP4 DLL1 DNAH14 DNAH6 DNAH7 DNM1 DOCK7 DOCK8 DOK6 DOP1B DPP10 DPP9 DSCAM DYNLL1 DYNLL2 DZIP1 ECHDC2 EFNA5 EIF4A1 ELAPOR1 ELAVL4 ELMOD1 EML6 ENC1 ENO2 ENSA ENTREP1 ENTREP2 EPB41 EPHA3 EPHA4 EPHA5 EPHA6 EPHA7 EPHB1 EPHB2 ERC2 ESRRG FADS2 FAM110B FAM135B FAM13A FAM184A FAM222B FAM81A FAR2 FARP1 FASN FAT3 FBXL2 FBXO34 FDPS FGF12 FGF14 FGFR3 FHOD3 FLCN FLRT2 FLYWCH1 FMN1 FMN2 FOS FOXN3 FOXP2 FRAS1 FRMD4A FRRS1L FRY FSTL4 FSTL5 FUT9 FXYD6 FZD3 GABBR1 GABBR2 GABRA1 GABRA2 GABRB1 GABRB2 GABRB3 GABRG2 GABRG3 GALNT11 GALNT17 GALNT18 GALNTL6 GAP43 GCN1 GDA GFAP GFOD1 GGA2 GGT7 GLI3 GLIS3 GNAL GNAS GNB5 GNPTAB GOLGA2 GOLGA8A GOLGA8B GPC5 GPC6 GPCPD1 GPM6A GPR155 GPR158 GRAMD1B GREB1 GRIA1 GRIK1 GRIK2 GRIK3 GRIN1 GRIN2A GRIN2B GRIP1 GRM1 GRM5 GRM7 GRM8 GSE1 GUCY1A2 GULP1 HCN1 HECW1 HIF3A HIVEP3 HMGCS1 HOMER1 HPSE2 HS3ST4 HS6ST3 HSP90AB1 ICA1 INPP4A INPP5D IPCEF1 IQSEC1 ITPR1 ITPR2 KALRN KAT2A KAZN KCNB1 KCNB2 KCNC2 KCND2 KCND3 KCNH1 KCNH5 KCNH7 KCNIP1 KCNIP4 KCNJ3 KCNJ6 KCNMA1 KCNMB2 KCNN2 KCNN3 KCNQ2 KCNQ3 KCNQ5 KCNT2 KCTD16 KHDRBS2 KIAA0319 KIAA1217 KIAA1549L KIAA1671 KIF26B KIF3B KIF3C KIF5A KLF12 KLHDC4 KLHL23 KLHL29 KSR2 LARGE1 LCNL1 LDB2 LDLR LENG8 LHFPL3 LINC02798 LINGO2 LMO3 LMO4 LNX1 LONRF2 LRCH1 LRFN2 LRFN5 LRMDA LRP1 LRRC3B LRRC4B LRRC4C LRRFIP1 LRRK1 LRRK2 LRRTM4 LRSAM1 LSAMP LUZP1 LUZP2 LZTS3 MADD MAGI3 MAML1 MAML2 MAN1C1 MAN2B1 MAN2C1 MAP2 MAP2K1 MAP3K5 MAPK4 MARCHF2 MARCHF3 MARCKS MARK4 MAST1 MAST4 MBD3 MCTP1 MDGA2 ME3 MED12L MEF2C MEGF11 MFHAS1 MFN2 MGAT4C MGLL MICAL2 MICOS10 MKNK1 MLIP MMD2 MMP16 MMP17 MOB1B MOK MPPED2 MRI1 MROH1 MROH7 MRTFB MTA1 MTFMT MTSS2 MTUS2 MYH10 MYO16 MYT1L NALF1 NAV3 NCALD NCAN NCS1 NDRG3 NDRG4 NDST3 NEBL NEFL NEK10 NELL1 NELL2 NETO1 NETO2 NHSL1 NISCH NKAIN3 NLGN2 NME5 NMNAT2 NOL4 NOS1 NOVA2 NPAS2 NPDC1 NQO2 NRCAM NRG1 NRG2 NRG3 NRGN NRXN1 NRXN2 NSG2 NTNG1 NTNG2 NTRK3 NUDT3 NUDT4 NWD2 NXPH1 OLFM1 OLFM2 OLFM3 OPCML OSBPL3 OSBPL6 OSGEP OXR1 PACRG PACS1 PACSIN2 PAK5 PALLD PALM PAM PAQR6 PARD3 PARP8 PATJ PCDH15 PCDH7 PCLO PCNX2 PCSK2 PCSK5 PDE3B PDE7B PDGFC PDPR PDZRN3 PDZRN4 PFDN5 PGBD5 PGM2L1 PHACTR1 PHF21B PHTF1 PI4KA PID1 PILRB PIP4K2B PIP5K1B PISD PITPNA PITPNC1 PITPNM2 PKD1 PKIA PKM PKNOX2 PLCB1 PLCB4 PLCH1 PLCL2 PLEKHA5 PLEKHA6 PLEKHM2 PLPPR4 PLXNA2 PLXNA4 PMS2 POMT1 POU2F2 POU6F2 PPIE PPIP5K1 PPM1E PPP1R12C PPP1R13B PPP3CA PPP4R4 PRICKLE1 PRICKLE2 PRKAA2 PRKACA PRKAG2 PRKAR1B PRKAR2B PRKCB PRKG1 PRR16 PRRT2 PSMA1 PTCHD4 PTPN9 PTPRG PTPRN2 PTPRO PTPRR PTPRT PTPRZ1 QRICH1 QTRT1 R3HDM1 RAB11B RAB11FIP4 RAB27B RAB3C RAB40C RABEPK RAC1 RAD9A RAI1 RALGPS2 RALYL RANBP10 RAP1GAP RAP1GAP2 RAPGEF1 RAPGEF4 RAPGEFL1 RAPH1 RASAL2 RASGEF1C RBFOX1 RBFOX3 RBMS2 RBMS3 RCOR1 REEP1 RFX2 RFX4 RGS6 RGS7 RHOT2 RIMBP2 RIMKLB RIMS1 RIMS2 RIT2 RNF150 RNF175 RNF180 RNF24 ROBO2 RORA RPH3A RPL13 RPL13A RPL21 RPL23 RPL23A RPL26 RPL27A RPL3 RPL30 RPL32 RPL34 RPL35 RPL36 RPL37 RPL37A RPL38 RPL41 RPL9 RPLP2 RPS11 RPS12 RPS14 RPS16 RPS17 RPS18 RPS19 RPS20 RPS21 RPS23 RPS27 RPS29 RPS3A RPS6 RPS6KA1 RUNDC3B RUNX1T1 RXFP1 RYR3 SARM1 SATB2 SCAI SCAMP5 SCN1A SCN2A SCN3A SCN3B SCN8A SCPEP1 SDK1 SEMA3A SEPTIN11 SESN3 SETBP1 SEZ6L SFI1 SFXN5 SGCZ SGSM1 SGSM2 SH2B1 SH3GL2 SH3RF3 SHANK2 SHC3 SHISA9 SHROOM3 SIMC1 SIRPA SKI SLC17A5 SLC17A7 SLC1A2 SLC20A1 SLC24A3 SLC25A12 SLC25A33 SLC2A13 SLC35D4 SLC35F1 SLC35F3 SLC38A1 SLC41A2 SLC44A2 SLC44A5 SLC4A10 SLC4A4 SLC8A1 SLC8A3 SLC8B1 SLIT1 SLIT2 SLIT3 SMAD3 SMYD3 SNAP25 SNAP91 SNED1 SNRPN SNTB2 SNTG1 SNX32 SNX8 SORBS1 SORBS2 SORCS1 SORCS3 SOX5 SOX6 SPARCL1 SPATS2 SPHKAP SPON1 SPRED2 SPTAN1 SPTBN4 SRGAP2B SRRM3 SRRM4 ST3GAL1 ST6GAL1 ST6GAL2 ST6GALNAC5 ST8SIA1 ST8SIA5 STIM1 STK33 STMN2 STON2 STRBP STXBP1 STXBP5L SUSD4 SV2A SV2B SVOP SYBU SYN2 SYN3 SYNE1 SYNPO2 SYNPR SYT1 SYT16 SYT17 SYT7 TAFA1 TAFA2 TBC1D1 TBC1D4 TBXAS1 TECPR1 TENM2 TENM4 TGFBR1 THRB THSD7A THY1 TLE5 TMEM108 TMEM132B TMEM132D TMEM178A TMEM178B TMEM259 TMTC1 TNC TNK2 TNPO2 TNR TNRC18 TNS3 TOP6BL TOX TP53INP2 TPT1 TRAF3 TRERF1 TRHDE TRPM3 TSHZ2 TSPYL1 TTC39C TTC8 TUBA1B TUSC3 UCHL1 ULK1 UNC13A UNC13C UNC5D UNC80 UPK3BL1 UPP2 USP53 UST UTP6 UTRN VAMP2 VCAN VCL VOPP1 VPS13A VSNL1 VSTM2B WASHC1 WBP2 WDR17 WDR6 WLS WNK2 WWC1 XKR4 XKR6 XYLT1 YPEL1 YWHAB YWHAG YWHAH ZBTB18 ZBTB7A ZBTB7C ZCCHC10 ZEB1 ZER1 ZFHX3 ZFP36L1 ZFP36L2 ZFPM2 ZFYVE28 ZIC1 ZMAT4 ZMIZ2 ZNF385B ZNF385D ZNF587B ZNF692 ZNF700 ZNF76 ZNF804A ZNF804B ZNF846 ZNF98 ZNRF3

Column: EPI-66-3064-s003.xlsx-Table_2_-_Top_markers_OL_4-gene
Genes (48): ADCY2 ADGRL2 APOE ATRNL1 BASP1 BRINP3 CCK CDH10 CDH18 CHL1 CNTN5 CPE CST3 DCLK1 EPHA6 FAT3 GABRB1 GABRB2 GALNTL6 GPM6A GRIN2B HCN1 HS6ST3 KCNC2 KCND2 KCNH7 KCNQ5 LINGO2 LMO3 LRFN5 MEF2C MGAT4C NRCAM NRGN PCDH7 PLCB1 RIMS2 ROBO2 SCN2A SLC1A2 SOX5 SPARCL1 ST6GALNAC5 STXBP5L SYT1 TENM2 UNC5D VSNL1

Column: EPI-66-3064-s003.xlsx-Table_3_-_Top_markers_OL_7-gene
Genes (43): ABCC4 ABR ACTN1 APBB1IP C3 CABP1 CACNA1A CD74 CD83 CELF5 CHD5 CHST11 COL26A1 COL5A3 CUX2 DLGAP2 DOCK8 FGFR3 GFAP GRIK3 GRIN1 INPP5D KCNIP1 KCNQ2 LRRK1 MAST1 NCAN NKAIN3 NPAS2 PITPNM2 PLXNA2 RAP1GAP2 RBFOX3 SH3RF3 SRRM3 ST6GAL1 SUSD4 SYT7 TNC UTRN WNK2 WWC1 ZFP36L1

Column: EPI-66-3064-s001.xlsx-Table_1-genes_-_without_hierarchical_rollup_-_hgnc_symbol
Genes (20): ADGRL2 APOE CCK CDH10 CNTN5 GABRB1 GPM6A HCN1 KCND2 LINGO2 LRFN5 NRCAM PLCB1 RIMS2 ROBO2 SLC1A2 SPARCL1 STXBP5L SYT1 TENM2

Column: EPI-66-3064-s002.xlsx-Table_2_-_DEGs-gene
Genes (2209): AACS AARS1 AARSD1 AASS ABAT ABCA2 ABCA3 ABCA7 ABCA8 ABCB9 ABCC1 ABHD10 ABHD12 ABI2 ABR ABTB2 ACACB ACAD10 ACADVL ACAP3 ACBD4 ACO2 ACOT7 ACOX1 ACOX3 ACSL1 ACSS2 ACSS3 ACTR2 ADAM11 ADAM12 ADAM15 ADAM22 ADAM23 ADAMTS10 ADCK5 ADCY3 ADCY5 ADCY6 ADCYAP1R1 ADGRA3 ADGRB3 ADGRL1 ADGRL2 ADGRL3 ADI1 ADIPOR2 AFF4 AFG2B AFMID AGA AGAP1 AGAP2 AGAP3 AGAP4 AGO2 AGO4 AGPAT3 AGPAT4 AGT AHCYL1 AHCYL2 AHDC1 AJAP1 AKAP8L AKAP9 AKNAD1 AKT3 ALCAM ALKBH5 AMD1 AMMECR1L AMOTL2 ANAPC5 ANK1 ANKFY1 ANKLE2 ANKMY1 ANKRD11 ANKRD18A ANKRD26 ANKRD28 ANKRD30BL ANKRD36 ANKRD36B ANKRD36C ANKRD52 ANKRD62 ANKS3 ANO1 ANO3 ANO5 ANP32B ANXA4 AOPEP AP1G1 AP2A1 AP2A2 AP3B2 AP3D1 AP4B1 APBB1 APBB1IP APBB2 APC2 APLF APLP1 APOD APOE APPL2 AQP4 ARAP1 ARAP2 ARFGAP1 ARHGAP10 ARHGAP23 ARHGAP24 ARHGAP32 ARHGAP33 ARHGAP35 ARHGAP39 ARHGEF10L ARHGEF17 ARHGEF37 ARID3A ARIH2 ARL15 ARMCX5-GPRASP2 ARMH4 ARPC1A ARPP19 ARRB1 ARRB2 ARRDC3 ARVCF ARX ASH1L ASL ASPA ASTN2 ASXL3 ATCAY ATF6B ATG10 ATG3 ATN1 ATP10B ATP13A1 ATP13A2 ATP13A4 ATP1A2 ATP1A3 ATP2B3 ATP5F1E ATP5IF1 ATP5MC2 ATP5ME ATP6V0A1 ATP6V0E1 ATP6V0E2 ATP8B2 ATP9A ATPSCKMT ATR ATRNL1 ATXN7 AUTS2 AXIN1 B3GAT1 B3GAT3 BAALC BACE1 BAD BAHCC1 BAIAP3 BARD1 BAZ2A BBLN BBOF1 BCAR1 BCAS1 BCAS4 BCL11B BCL2L1 BCL7A BCL7C BCL9L BDP1 BEX1 BID BIN1 BLTP1 BLTP2 BMERB1 BMP2K BMPR1B BMS1 BORCS5 BORCS7 BPHL BPNT2 BPTF BRD1 BRD4 BRD7 BRF1 BRI3 BRINP3 BRSK1 BRSK2 BTBD2 BTBD3 BTBD9 C10orf90 C11orf65 C12orf60 C12orf76 C19orf12 C19orf53 C1GALT1 C1orf216 C20orf203 C21orf91 C2orf42 C2orf69 CA10 CA2 CABIN1 CACNA1A CACNA1B CACNA1I CACNA2D1 CACNA2D2 CACNB1 CACNB2 CACNG2 CACNG4 CACNG7 CACNG8 CADM2 CADM4 CAMK2B CAMK2G CAMK4 CAMSAP3 CAMTA2 CAPN15 CAPN3 CAPS2 CAPZB CARHSP1 CARMIL3 CARNS1 CASKIN1 CASTOR2 CAT CATSPERG CBFB CBLB CBR1 CBX1 CBX7 CBY1 CC2D1A CCAR1 CCDC102B CCDC122 CCDC125 CCDC144A CCDC180 CCDC40 CCDC57 CCDC85A CCDC90B CCDC91 CCDC92 CCK CCNH CCNL2 CCSER1 CD22 CD63 CD81 CD9 CDC14B CDC25B CDC42BPB CDH10 CDH12 CDH18 CDH19 CDH20 CDH8 CDH9 CDIN1 CDIP1 CDK10 CDK19 CDK5RAP3 CDK6 CDK9 CDKL5 CDR2 CDYL CEACAM19 CECR2 CELF2 CELF4 CELF5 CENATAC CEP164 CEP170B CEP250 CEP290 CERCAM CERK CERS4 CERS5 CETN3 CFAP46 CFL1 CFL2 CFLAR CHCHD2 CHCHD3 CHD3 CHD5 CHD7 CHD9 CHFR CHKA CHL1 CHLSN CHRM3 CHST12 CHSY3 CHURC1 CIAO2B CIC CILK1 CIZ1 CLASRP CLCC1 CLDN11 CLDND1 CLEC16A CLIC4 CLIP2 CLIP3 CLK1 CLMP CLSTN1 CLTCL1 CLUH CLVS2 CMIP CNDP1 CNKSR2 CNKSR3 CNNM1 CNOT4 CNP CNPY2 CNTN4 CNTNAP2 COA8 COCH COG5 COL16A1 COL4A5 COLGALT2 COLQ COMMD1 COMT COP1 COPS9 COQ4 COQ5 COQ8A CORO1C CORO2B CORO6 CORO7 COX17 COX5B COX6A1 COX7A2 COX7C COX8A COXFA4 CPEB2 CPEB4 CPLANE1 CPLX1 CPNE7 CPNE8 CPQ CRACD CREB5 CRIPT CRK CRMP1 CROCC CRTC1 CRYAB CSAD CSK CSMD2 CSMD3 CSNK1E CSNK1G2 CST3 CTBP1 CTCF CTDSPL CTIF CTNNA2 CTNNBIP1 CUX2 CWC27 CYB5B CYB5D2 CYB5R3 CYBC1 CYFIP1 CYP27A1 CYTH1 CZIB DAAM2 DAB2IP DACT3 DAGLA DAGLB DAZAP1 DAZAP2 DBI DBNDD2 DCAF1 DCAF11 DCAF16 DCAF6 DCAKD DCLK1 DCUN1D5 DDB2 DDR1 DDT DDX17 DDX19A DDX39B DDX3Y DDX46 DDX51 DDX59 DDX6 DEAF1 DEDD DEF8 DEK DELE1 DENND2A DENND5A DENND6B DGAT1 DGCR8 DGKB DGKD DGKG DGKI DGKZ DGLUCY DGUOK DHRSX DHTKD1 DHX30 DHX40 DIAPH2 DIP2A DIP2B DIP2C DIPK2A DIS3L DISC1 DIXDC1 DLC1 DLG1 DLG2 DLG4 DLG5 DLGAP4 DMPK DMWD DNAH1 DNAJB12 DNAJB2 DNAJC1 DNAJC11 DNAJC5 DNHD1 DNM1 DNM2 DNMT1 DNMT3A DOCK10 DOCK2 DOCK8 DOK6 DOP1B DOT1L DPF1 DPF3 DPH1 DPYSL5 DSCAML1 DST DTNBP1 DTWD2 DTX1 DTX3 DUSP16 DUSP8 DUT DVL3 DYNC1H1 DYNC1LI2 E4F1 ECE1 ECHDC1 ECSIT EDA EDIL3 EEF1A1 EEF1A2 EEF1B2 EEF2K EEIG1 EEPD1 EFCAB11 EFCAB13 EFR3B EFTUD2 EHMT1 EHMT2 EIF2AK1 EIF2S1 EIF3C EIF3H EIF3L EIF4E2 EIF4H ELAVL3 ELF1 ELF2 ELFN2 ELMO1 ELMO2 ELOC ELOVL2 ELP6 EMC2 EML2 ENC1 ENO2 ENOX1 ENPP2 ENPP6 ENSA ENTR1 ENTREP2 EP300 EP400 EPB41L1 EPB41L2 EPB41L3 EPHA3 EPHA4 EPHA6 EPHB2 EPHX4 EPN2 EPRS1 EPS15L1 EPS8 EPS8L2 ERBIN ERCC3 ERGIC1 ERMN ESRRA ESRRG ESYT1 ETNK1 EVI2A EVI5 EVI5L EVL EXD3 EXOC4 EXOC6 EXOC7 EXOSC10 EXOSC2 EZH1 FA2H FAAH2 FABP7 FAIM2 FAM107A FAM107B FAM131B FAM135A FAM13C FAM174A FAM177A1 FAM193A FAM20C FAM222B FAM228B FAM234A FAM53B FANCA FAR1 FARP1 FARS2 FAT3 FAT4 FAU FAXDC2 FBRSL1 FBXL14 FBXL17 FBXL18 FBXL19 FBXL20 FBXO17 FBXO27 FBXO30 FBXO31 FBXO34 FBXO7 FBXO8 FCHO1 FCHSD2 FER1L5 FERMT2 FEZ1 FGD4 FGF1 FGFR2 FHIT FIGN FKBP5 FKRP FLNB FLOT1 FLRT2 FLT3 FLVCR1 FLYWCH1 FMN2 FN1 FOLH1 FOXK1 FOXK2 FOXN2 FOXO1 FOXO3 FOXP1 FPGS FREM3 FRMD4B FRMD5 FSD1 FTCDNL1 FTH1 FTL FUT8 FXYD1 FXYD6 FZD3 FZR1 GAA GAB1 GAB2 GABPB2 GABRA2 GABRB2 GABRG3 GAD1 GADD45GIP1 GAK GALNT13 GALNT15 GALNT6 GAP43 GARRE1 GAS2 GAS6 GAS7 GATAD2B GATD1 GATM GCA GCLC GCN1 GDAP2 GDPD5 GFAP GFOD2 GFRA2 GGA2 GGNBP2 GGT7 GIGYF1 GINS3 GIPC1 GIT2 GJA1 GLDN GLIS1 GLS GLT1D1 GLTP GLUL GNAI1 GNAQ GNB1 GNE GNG3 GNG7 GNPTG GOLGA2 GOLGA3 GOLGA7 GOLGA8A GOLGA8B GOLGB1 GOLM2 GON4L GP1BB GPATCH2 GPC6 GPI GPM6A GPR107 GPR155 GPR37 GPRASP1 GPRC5B GPRIN1 GPS1 GPSM1 GPSM2 GRAMD1A GRAMD2B GREB1 GREM1 GRIA4 GRID2 GRIK3 GRIK5 GRIN1 GRIN2D GRIP2 GRIPAP1 GRK4 GRK5 GRK6 GRM1 GRM3 GRM4 GRM7 GSE1 GSN GTF2I GTF2IRD1 GTF2IRD2 GTF2IRD2B GTF3C1 GTF3C2 GTPBP1 GUK1 GULP1 GXYLT2 GYS1 H1-10 H3-3A H3-3B H4C3 HAGH HAPLN2 HARS2 HAT1 HCN2 HDAC1 HDAC4 HDAC5 HDAC9 HECTD4 HEPACAM HERC2 HERPUD2 HID1 HIGD1A HINT1 HIP1R HIPK2 HM13 HMGCLL1 HMGN1 HNRNPA1 HNRNPH1 HNRNPL HNRNPM HOMER1 HOPX HPF1 HS1BP3 HS3ST5 HS6ST3 HSPA12A HSPA2 HSPB1 HSPE1 HTRA1 IARS1 IFI27L2 IFT140 IGFBP7 IGSF10 IGSF11 IGSF21 IGSF9B IKZF2 IKZF5 IL1RAPL1 IL3RA IL6ST ILF3 IMMP1L ING5 INIP INPP1 INPP5A INPP5B INSIG1 INSR INSYN2B INTS13 INTS15 IPO13 IQCE IQCJ-SCHIP1 IQGAP1 IQSEC1 IQSEC3 IRAK2 IRF2 IRF2BP2 IRS2 ISCA1 ITFG2 ITGA2 ITGAV ITPK1 ITPKB ITPRID2 IVD IWS1 JADE3 JAKMIP3 JAM3 JMJD1C JPH3 JPH4 JUND KANK1 KAT2A KAT2B KAZN KBTBD2 KCNAB1 KCNAB2 KCNAB3 KCNB1 KCNC2 KCND2 KCND3 KCNH1 KCNH2 KCNH5 KCNH7 KCNH8 KCNIP1 KCNIP4 KCNJ3 KCNK2 KCNMB4 KCNN1 KCNQ2 KCNQ5 KCNT1 KCNT2 KCTD13 KCTD16 KCTD20 KDM2A KDM2B KDM3B KDM4A KDM4B KDM5A KHDC4 KHDRBS2 KIAA0513 KIAA0930 KIAA1671 KIAA1755 KIF13A KIF13B KIF17 KIF1A KIF1C KIF27 KIF3C KIF6 KIFC2 KLF13 KLHDC1 KLHDC4 KLHL2 KLHL22 KLHL29 KLHL32 KLHL5 KLK6 KMT2A KMT2B KNDC1 KNOP1 KPNA6 KRABD2 KRTCAP2 KSR1 L1CAM L3MBTL1 L3MBTL2 LAMA2 LAMC3 LAMP2 LAMTOR1 LARP1 LARP6 LASP1 LBR LCLAT1 LDB2 LDB3 LEPROT LGALS1 LGI3 LGR5 LIMA1 LIME1 LIMK1 LINGO2 LIPA LMAN1 LMF1 LMF2 LMTK1 LMTK3 LNPK LNX1 LONP1 LPAR1 LPCAT2 LPP LRCH3 LRCH4 LRFN5 LRIG1 LRIG2 LRP1 LRP12 LRP2 LRP4 LRP8 LRRC1 LRRC23 LRRC28 LRRC4B LRRC4C LRRC63 LRRC8B LRRN2 LRRTM4 LRSAM1 LSAMP LSM3 LSS LTBP1 LTBP3 LTN1 LUC7L LURAP1 LY6G5B LZTS2 LZTS3 MACF1 MACIR MACROD1 MACROD2 MAD1L1 MADD MAEA MAG MAGEC3 MAGI2 MAL MAML1 MAML2 MAML3 MAN2A2 MAN2B1 MAN2C1 MAP2K2 MAP2K5 MAP3K1 MAP3K10 MAP3K12 MAP3K13 MAP3K2 MAP3K9 MAP4K2 MAP6D1 MAPK8IP3 MAPKBP1 MAPT MARCHF2 MARCHF3 MARCKSL1 MARF1 MARK4 MAST1 MAST3 MAST4 MAU2 MAVS MBD3 MBD6 MBNL1 MBP MCAM MCF2L MCHR2 MCM3AP MDC1 MDM4 MDN1 MED1 MED12L MED15 MED25 MEF2A MEGF10 MEGF8 MEIS1 MEIS3 METRN METTL15 METTL23 METTL25B METTL6 MFAP3L MFF MGA MGAT5 MGAT5B MGLL MGRN1 MIB1 MIB2 MICAL3 MICALL1 MIDEAS MINDY3 MINK1 MIOS MITF MKRN3 MLXIP MLXIPL MMD2 MNAT1 MOAP1 MOB1A MOB1B MOB2 MOB3A MOB4 MOBP MOG MOK MORN3 MORN4 MOSPD2 MPHOSPH8 MPP7 MPPED1 MROH1 MROH7 MRPL13 MRPL3 MRPL48 MRPS27 MRPS28 MRPS9 MT-ATP6 MT-ATP8 MT-CO1 MT-CO2 MT-CO3 MT-CYB MT-ND1 MT-ND2 MT-ND3 MT-ND4 MT-ND4L MT-ND5 MT-ND6 MT1E MT2A MT3 MTCL2 MTF2 MTFR1 MTMR4 MTO1 MTSS1 MTURN MTUS1 MTX2 MTX3 MUC20 MVP MYH14 MYL12B MYLIP MYO18A MYO19 MYO1D MYO1E MYO6 MYO9B MYRF NAA30 NAA40 NAA50 NACC2 NADSYN1 NANOS3 NAP1L4 NAPA NAPB NAPEPLD NARF NAV1 NAV3 NBPF1 NBR1 NCAM2 NCAPD2 NCBP3 NCK1 NCKAP5 NCOA7 NCOR2 NCS1 NDE1 NDRG2 NDRG3 NDRG4 NDST3 NDUFA1 NDUFA10 NDUFA6 NDUFB1 NDUFB11 NDUFB4 NDUFB6 NDUFB9 NDUFV3 NECTIN3 NEK7 NELFA NEO1 NEXMIF NFASC NFATC2IP NFIA NFIC NFIX NFKB1 NFKBIA NFYA NFYB NFYC NHLRC2 NHSL1 NICOL1 NINJ2 NINL NIPA1 NIPSNAP1 NISCH NLGN1 NLGN2 NLK NMT1 NMT2 NOL11 NOL4 NOL4L NOP58 NOPCHAP1 NOVA1 NOVA2 NPDC1 NPEPPS NPHP4 NPIPA1 NPIPA5 NPIPB3 NPIPB4 NPIPB5 NPLOC4 NPM2 NPTN NR3C1 NRG3 NRXN1 NRXN2 NRXN3 NSA2 NSD1 NSD2 NSMCE2 NSMF NSUN3 NTNG1 NUCB1 NUFIP2 NUMA1 NUMBL NUP107 NUP188 NUP210 NUP35 NUP43 NVL NWD2 NXF1 OARD1 OAZ1 OBSL1 ODAD4 OGFRL1 OLFM2 OLFM3 OLIG1 OPA1 OPALIN OPRD1 ORC5 OSBP2 OTUD7A P2RY12 P2RY14 PAAF1 PABPN1 PACC1 PACS1 PACS2 PADI2 PAIP2B PAK1 PAK5 PALM PALS1 PAN3 PAQR6 PAQR8 PARD3 PARD3B PARP4 PBRM1 PBX1 PBX4 PCBP4 PCCA PCDH11X PCDH17 PCDH7 PCDH9 PCGF6 PCMTD1 PCNT PCSK6 PCSK7 PCYT1B PDCD10 PDE1C PDE2A PDE4A PDE4DIP PDE5A PDE6B PDE7A PDE8A PDGFC PDIA2 PDK4 PDLIM3 PDLIM5 PDPK1 PDPR PDXK PDXP PDZD4 PEX2 PEX5L PFDN2 PFDN5 PFKFB4 PGGT1B PGPEP1 PGS1 PHACTR1 PHF1 PHF12 PHF14 PHF21A PHF3 PHF6 PHF7 PHLDB1 PHLPP1 PHPT1 PHRF1 PI4K2B PI4KA PI4KB PIAS1 PIAS4 PIEZO2 PIGL PIGP PIK3C2B PIK3C3 PIK3CB PIK3CD PILRA PILRB PIM3 PIP4K2A PIP4K2B PIP4P2 PIP5K1A PIP5K1C PIR PISD PITPNA PITPNC1 PITPNM2 PITPNM3 PKD1 PLA2G4B PLA2G4C PLAAT3 PLBD2 PLCB1 PLCL1 PLCXD3 PLD1 PLD3 PLEC PLEKHA7 PLEKHB1 PLEKHG5 PLEKHH1 PLEKHM1 PLEKHM2 PLLP PLOD2 PLP1 PLPP1 PLPP3 PLPP7 PLS3 PLXDC2 PLXNA1 PLXNA3 PLXNB1 PMEPA1 PMP2 PMP22 PMS2 PNISR PNPLA6 PNPLA7 POFUT3 POLR2F POLR2I POLR2J3 POLR2K POLR3E POLR3H POM121C PON2 POR POU5F2 POU6F1 PPCDC PPFIA2 PPFIA3 PPFIA4 PPFIBP2 PPIL2 PPIP5K1 PPM1A PPM1L PPP1R12B PPP1R12C PPP1R13B PPP1R14A PPP1R21 PPP1R3E PPP2R1B PPP2R2A PPP2R2B PPP2R2C PPP2R5A PPP2R5B PPP2R5D PPP3CA PPP4R4 PPP6R2 PRDX1 PREX2 PRKAA1 PRKAA2 PRKACA PRKAG2 PRKAR1B PRKAR2A PRKCE PRKCQ PRKCSH PRKCZ PRKD3 PRKRIP1 PROX1 PRPF3 PRPF6 PRPSAP1 PRR12 PRR14L PRRC2A PRRC2B PRRT2 PRUNE2 PSAT1 PSMD11 PSME4 PSMG4 PTAR1 PTBP3 PTCH2 PTGDS PTK7 PTMA PTN PTPN13 PTPRA PTPRD PTPRK PTPRN PTPRN2 PTPRQ PTPRS PTPRZ1 PTRH2 PTS PUM3 PURG PUS1 PVR PWWP3A PYGB PYURF QDPR QKI QRICH1 QRICH2 QTMAN QTRT1 R3HDM1 R3HDM2 RAB11A RAB11FIP2 RAB11FIP3 RAB11FIP4 RAB37 RAB3B RAB3GAP1 RAB40C RAB8B RABEPK RABGAP1L RABL3 RABL6 RAD50 RAD9A RADIL RAI1 RALGDS RANBP10 RANBP3 RANGAP1 RAP1A RAP1GAP RAP1GAP2 RAP2A RAPGEFL1 RAPH1 RASA3 RASA4 RASGEF1A RASGEF1C RASSF4 RBBP6 RBFOX1 RBL1 RBMS2 RBMX RBPJ RCBTB1 RCHY1 RCL1 REEP2 REEP3 REPIN1 RETREG1 REV3L REXO1 RFC1 RFTN2 RFX1 RFX3 RGCC RGMA RGPD5 RGS11 RGS4 RGS6 RHBDL2 RHOB RHOBTB1 RHOBTB3 RHOQ RHOT2 RHOU RIMS2 RIN2 RINT1 RIT2 RLIM RNASE1 RNF130 RNF139 RNF157 RNF185 RNF2 RNF207 RNF214 RNF216 RNF220 RNF4 RNFT2 RNPEP ROR1 RPL11 RPL12 RPL13A RPL17 RPL18A RPL19 RPL21 RPL23A RPL24 RPL26 RPL27 RPL27A RPL28 RPL30 RPL31 RPL32 RPL34 RPL35 RPL35A RPL36 RPL36A RPL36AL RPL37 RPL37A RPL38 RPL39 RPL41 RPL7 RPL8 RPL9 RPLP1 RPLP2 RPS10 RPS11 RPS12 RPS13 RPS14 RPS15 RPS15A RPS16 RPS17 RPS18 RPS19 RPS20 RPS21 RPS23 RPS24 RPS25 RPS26 RPS27 RPS27A RPS28 RPS29 RPS3A RPS4X RPS4Y1 RPS5 RPS6 RPS6KA2 RPS6KA3 RPS6KA5 RPS6KB2 RPS7 RPS9 RPTOR RRBP1 RTF1 RTKN RTN2 RTN4 RWDD3 RXRA RXRB RYR3 S100A1 S100A13 S100B SACS SAFB2 SAP130 SAR1A SARM1 SARS2 SASH1 SATB1 SATB2 SCAMP5 SCAP SCAPER SCARB1 SCD SCFD1 SCN1A SCOC SCP2 SCRG1 SDCBP SDCCAG8 SDK2 SEC24C SEC61A2 SEL1L SEL1L3 SELENOK SELENOO SELENOP SEMA3B SEMA4B SEMA4D SEMA5A SEMA6A SEMA6C SEPTIN10 SEPTIN4 SEPTIN6 SEPTIN7 SEPTIN9 SERF2 SERPINB6 SERPINE2 SERPINI1 SETDB1 SETX SEZ6 SF3B1 SFI1 SFSWAP SFT2D2 SGCD SGK1 SGMS1 SGPP1 SGSM1 SGSM2 SGTA SH2B1 SH3BGRL2 SH3BP4 SH3D19 SH3GL1 SH3GL2 SH3PXD2A SH3PXD2B SH3RF3 SH3TC2 SHANK1 SHANK2 SHANK3 SHB SHC4 SHISA7 SHISAL1 SHMT1 SHROOM4 SHTN1 SIAH1 SIMC1 SIN3B SIPA1L1 SIPA1L3 SIRT2 SKI SLC12A2 SLC16A7 SLC16A9 SLC1A2 SLC1A3 SLC22A15 SLC22A17 SLC24A3 SLC25A13 SLC25A17 SLC25A42 SLC25A48 SLC25A5 SLC25A53 SLC26A11 SLC27A1 SLC27A4 SLC2A13 SLC31A2 SLC35E2B SLC39A10 SLC43A2 SLC44A1 SLC44A2 SLC45A4 SLC48A1 SLC6A1 SLC7A11 SLC8A2 SLC9A9 SLCO1A2 SLIT1 SLIT2 SLITRK3 SLITRK5 SMAD3 SMARCA4 SMARCB1 SMARCD3 SMG1 SMG6 SMIM13 SMOC1 SMPD4 SNAP23 SNAP91 SNAPC4 SNCB SNPH SNRNP70 SNRPN SNX29 SNX32 SNX6 SNX8 SOCS6 SOD1 SOHLH1 SON SORCS2 SORT1 SOX10 SOX13 SOX5 SOX9 SP1 SPARC SPATA6 SPATS2L SPCS2 SPEG SPEN SPG7 SPIRE2 SPNS2 SPOCK2 SPOCK3 SPP1 SPPL2B SPRED1 SPTAN1 SPTBN4 SRBD1 SRC SRCIN1 SREBF2 SRGAP2C SRI SRPK1 SRRM1 SRRM2 SRRM3 SRSF2 SRSF3 SRSF5 SS18L1 SSBP2 SSBP3 SSH1 SSR3 SSR4 ST18 ST3GAL2 ST6GALNAC3 STAC2 STAG2 STAMBP STARD13 STARD9 STAT2 STEAP1B STK3 STK32C STK40 STMN4 STRN4 STX1B STX5 STXBP1 SUCLG2 SUFU SUGCT SUGP1 SUGP2 SULF1 SULF2 SULT1A1 SULT4A1 SUMF1 SUMF2 SUN1 SUN2 SUPT3H SUPT6H SUZ12 SVEP1 SVIP SWI5 SYBU SYMPK SYNGR1 SYNJ2 SYT12 SYT9 SZT2 TAB2 TACC1 TACC2 TAF1C TAFA1 TAFA2 TALDO1 TANC1 TARS2 TASP1 TBC1D13 TBC1D14 TBC1D2 TBC1D22A TBC1D5 TBC1D9B TBCD TBCEL TBL1X TCEAL7 TCF12 TCF20 TCF25 TCP11L2 TDRD6 TECPR1 TECPR2 TEF TENM2 TENT2 TESK2 TF TFAP2E TFAP4 TFDP1 TFEB TFPT THAP5 THOC5 THRAP3 THRB THUMPD2 TIA1 TIAL1 TIMP2 TIPARP TJP2 TKT TLE1 TLE2 TLE4 TLE5 TLL2 TM7SF2 TMC7 TMCC2 TMCC3 TMED10 TMEM117 TMEM120B TMEM130 TMEM132D TMEM144 TMEM145 TMEM151B TMEM164 TMEM167A TMEM168 TMEM170B TMEM184B TMEM196 TMEM230 TMEM258 TMEM39A TMEM39B TMEM44 TMEM50B TMEM63A TMEM65 TMEM91 TMEM94 TMSB10 TMSB4X TMTC2 TMX1 TNK2 TNPO2 TNRC18 TNRC6A TNS1 TOB2 TOM1 TOM1L2 TOMM5 TOMM7 TP53INP2 TPCN1 TPCN2 TPD52 TPD52L1 TPD52L2 TPI1 TPK1 TPPP TPPP3 TPT1 TRAP1 TRAPPC9 TRIM46 TRIM59 TRIM65 TRIM8 TRMT9B TRNAU1AP TRPM2 TRPS1 TRRAP TSC1 TSC2 TSC22D2 TSC22D4 TSLIG1 TSNARE1 TSPAN15 TSPYL2 TSR3 TTBK1 TTC23 TTC6 TTC7B TTLL1 TTLL5 TTYH3 TUBB4A TUBGCP2 TUBGCP5 TUBGCP6 TULP3 TVP23A TXNL1 TYK2 UBA52 UBASH3B UBB UBC UBE2E2 UBE2E3 UBE2J2 UBE2O UBE2R2 UBIAD1 UBL3 UBL5 UBQLN2 UBR4 UBXN2A UFM1 UFSP2 UGT8 ULK1 ULK3 UMAD1 UNC13A UNC5D UNK UQCRB UQCRQ USF2 USP11 USP12 USP15 USP20 USP22 USP33 USP4 USP46 USP54 USP6NL USP7 VAMP7 VANGL2 VARS2 VAV2 VBP1 VCAN VEZF1 VIM VPS13C VPS16 VPS4B VPS53 VPS9D1 VRK2 VWA3A WASF2 WASHC1 WASHC2A WBP1 WBP1L WDFY2 WDR19 WDR44 WDR59 WDR6 WDR7 WDR81 WDR82 WDR83OS WDR97 WHRN WNK2 WSB1 XPO1 XPR1 XRCC4 XRN1 YPEL1 YTHDF3 YWHAH YWHAZ ZBED3 ZBTB1 ZBTB16 ZBTB20 ZBTB35 ZBTB4 ZBTB46 ZBTB7A ZC3H12B ZC3H12C ZC3H7A ZC3H7B ZC3HC1 ZCCHC14 ZCCHC24 ZCCHC7 ZCRB1 ZDHHC11B ZDHHC9 ZEB2 ZER1 ZFHX3 ZFHX4 ZFP90 ZFPM2 ZFR2 ZFX ZFYVE16 ZFYVE28 ZGLP1 ZGPAT ZHX3 ZKSCAN1 ZKSCAN8 ZMAT1 ZMIZ1 ZMIZ2 ZMYND8 ZNF136 ZNF14 ZNF146 ZNF175 ZNF189 ZNF195 ZNF276 ZNF302 ZNF316 ZNF318 ZNF334 ZNF346 ZNF347 ZNF362 ZNF37A ZNF382 ZNF407 ZNF410 ZNF43 ZNF462 ZNF493 ZNF512B ZNF521 ZNF536 ZNF544 ZNF564 ZNF571 ZNF578 ZNF586 ZNF587 ZNF589 ZNF595 ZNF596 ZNF608 ZNF667 ZNF708 ZNF75A ZNF765 ZNF766 ZNF770 ZNF780B ZNF786 ZNF808 ZNF83 ZNF841 ZNHIT6 ZNRF1 ZNRF2 ZSCAN18 ZSCAN21 ZSWIM6 ZZEF1
